Source: Rummagene, which extracts columns of genes from supplementary tables. Genes are given as human symbols even where the study used another organism, and not in the table's order.

Genes (6): IER3, GDF15, IL20RB, CXCL2, RDH10, SMR3A
Column: WJO2-10-29.nxml-Table_3a-Gene

Genes (6): GDF3, ANGPT1, ANGPTL4, HSPB9, PARM1, JPH2
Column: WJO2-10-29.nxml-Table_3b-Gene

Genes (519): THEMIS, FLNA, DTNA, PTGER2, MEFV, ANGPTL1, MCOLN2, KBTBD6, MXRA7, ICOS, XKR8, NXPE2, SLC2A3, RBBP8, VWA8, DEPP1, ZFYVE28, CDO1, SMR3A, COMP, RND3, MFSD2A, LDLRAD4, KBTBD7, MCUB, KLRK1, PIP4P1, GRIN2A, PDCD5, S100A8, MAFF, CHRM5, ERICH4, NKAPL, RRAS, CD3G, GPR142, EHHADH, MAP3K8, SLC6A15, ZNF524, KRT6A, ACOXL, SPRY3, EGFL8, SLC13A4, PLCH2, LINS1, AMZ1, KRT78, SCUBE3, SPOCK2, GGH, SLC26A7, AHSP, ZEB2, GPRC5D, ADRA1A, STC2, INKA2, PRKCQ, CCDC110, SPACA4, PLXDC1, NR1H4, ZNF263, IL6, WNK3, TMTC2, JPH2, SLC29A1, RASGEF1C, CD2, CDHR1, SLC47A2, PREPL, PFKFB3, SOCS3, TRH, SBSPON, MAS1, RDH10, ERC1, GGN, MST1, ARHGAP23, CPQ, IGFBP5, WDR44, C19orf67, ZNF442, NR4A3, ADRB2, THPO, CCNA1, HS3ST6, KCTD8, CCL5, TMEM35A, KRT17, DNAH14, CTAGE15, FLNC, RNASEH2A, TMEM69, TRIB2, NFKBIZ, IL1B, XCL1, DKK4, GDF3, MUCL1, ZNF285, TIMM23B, NTF4, ITGA11, SCGN, GOLGA3, MT1M, BICDL1, ASPDH, CPLANE2, TGIF1, CCDC154, HSBP1L1, C2CD2, EPN2, ALX1, ZFP36, GJB6, MCEMP1, ASAH2, PTGES, SACK1A, RIMS4, TAS2R31, ZNF571, AOC3, BTG3, PIWIL2, PHKB, DMD, HSPB6, CH25H, TNNC2, FCRL4, RPP25L, H2BC11, GPR171, PDE3A, ZNF844, TNFRSF12A, CD247, SYNPR, PALM2AKAP2, CXCL1, MSANTD1, PPP1R14A, TBC1D3L, CASP12, ABHD16A, ZNF549, KCNMB1, FBXL22, CPED1, DSG3, CSF3, PROX1, SLC4A4, PTGS2, ARC, SLC30A8, ERV3-1, MAT2A, HS6ST3, PICK1, HEATR9, GLUL, CLN3, TEDC2, GHRL, UPK2, SAA2-SAA4, HPR, ZNF665, FAN1, CACNG8, PACSIN2, KCNJ15, SORBS1, E2F6, CXCL6, JUNB, LMO3, ILDR2, IQGAP1, LDB3, HOXD9, ENTHD1, SORBS2, BHLHE40, ARID5A, LGR6, BICRAL, CLDN1, MSX1, ALDH6A1, C4A, TEX38, PXDC1, F2RL3, AKR7A3, OASL, MN1, C6, CCR10, REXO5, PLSCR3, IER3, NR1I2, CXCL3, NCOR1, RTKN2, IL18RAP, SLC20A1, DBNDD2, DYRK3, CHRDL2, MT1X, RND1, SLC25A25, MYL9, CCR5, LAMP3, KLHL33, NCOA7, GPR87, RBIS, LTA, UBE2QL1, CASP6, HOXD1, VSNL1, HSPB9, ITIH3, ATP8B3, CERS3, ZNF616, COL14A1, RHBDD3, LMOD1, LIMA1, SAT1, TMPRSS13, CYB561D1, SDS, SAA1, ACOT1, NTRK2, OGN, CUL7, CCDC59, TRMT11, CXXC5, METTL27, IFNE, C16orf95, SORT1, FHL5, NDUFV2, PI15, GDF15, LHX9, IFI30, C16orf86, CPA4, CSGALNACT1, ORC6, ZNF419, GALNT17, REEP1, SUSD2, ITGB6, VMP1, ARL4D, PITX2, PLA2G4A, AQP6, BOK, F8A1, PLIN4, BDKRB2, NBAS, MYOM1, HPSE2, BFSP2, CYP2A6, SAG, PDK2, PGLYRP4, MYH11, CA10, CSRNP1, ACTG2, VWF, BTG2, RBM4, LPP, NHLRC2, MRPS21, AVPI1, BCAT1, RGS2, CILP, UBASH3A, NECTIN1, CACNA1I, ZIK1, RPS6KL1, CXCL2, KCTD19, CYP24A1, SUSD1, PYROXD2, EOMES, ARHGAP10, ATF3, METTL2B, HABP2, TNFAIP3, RHBDL3, TRIM58, TNFRSF9, SNRPA1, LOXHD1, PLEKHF1, EGR2, MIXL1, CHRNA3, CXCL8, SMR3B, INSL3, CYB5R1, RELB, KYNU, KCNE4, CRIPTO, APOOL, SLC16A1, ZNF827, VEGFA, EPHX4, NUP214, MYLK, FCGR1A, ADAMTS18, KLF10, STAT4, IHO1, SH2D2A, A4GALT, CAT, ICAM1, SLFN12L, CD8B, LCN2, TNFAIP2, SLC7A9, SERPINB8, TNFRSF10B, PRR22, MICA, HNRNPA1L2, NTRK3, GZMK, C1QL2, NOX4, AGT, ZNF415, HSPA6, ZKSCAN1, MTNR1A, KRT39, ZSCAN12, PINX1, UQCR11, LIF, CLEC4E, IL20RB, NRARP, DUOXA2, SH2D1A, SPTAN1, SLC6A6, MAP3K20, KRT23, LILRA6, ABRA, BTD, IL32, CHMP1B, NRCAM, KCNJ4, LEMD1, TXNDC5, GZMM, KATNAL1, SGCA, MT2A, TET1, PPARA, IL1RN, CIMAP1A, GP2, MUC7, CD8B2, FOSL2, ZC3H12A, FYN, PTPRH, PLEKHD1, CD8A, TCIM, SALL4, IL2RB, MUC21, ANGPTL4, C1orf56, GPR35, MKKS, NDUFA12, MYMK, ANG, ABCG4, FUT1, SPINDOC, BIRC3, SRRM5, PMAIP1, RAB23, CDH4, RANBP2, TEX55, ADAMDEC1, CAPN13, IGFBP3, SGSM1, FOSL1, SLC5A5, TLCD3A, TLN1, SLC1A2, CD3D, RAD54L, EPOP, PARM1, DES, SCNN1G, STBD1, CCL20, SLC46A2, S100A9, INHBA, MPHOSPH6, ORC2, HSD17B6, VAX2, PRSS22, LRRC2, SEZ6, CLCA4, TIGIT, AKR7A2, PPP1R15A, KRT40, CHI3L1, PPP1R3C, SCN7A, TNS1, CDKN1A, CMC1, NDUFA6, OPCML, KCNH6, BCL6, KRT24, SLC22A8, CAMK1G, F3, ERRFI1, TTC19, SVIL, PSMG4, SMN1, PPP3CC, PYGM, SERPINE1, PCSK1, GJA1, NFKB2, RGS16, RPIA, CEBPD, NNMT, RASD1, RGS7BP, MAFG, NPY1R, CLSTN2, S100A2, ADCK5, EGFL6, ZNF835, BBS7, TBX18, COL27A1, ANGPT1, NOP58, CLMB
Column: WJO2-10-29-s001.docx-0-Gene

Paper: PMC10979044
